Paper: PMC9584683
Gene lists read by software from the paper's tables and supplementary files (Rummagene). Names were converted to human gene symbols, whatever the organism studied; row order is not kept.

Column: ECAM2022-6448666.nxml--Gene_symbol
Caption: P < 0.05 in the endometrial samples between women with UIF and fertile women (**Table 1**)  Identification of differentially expressed RNAs in the endometrial samples between women with RPL and fertile women and between women with UIF and fertile womenNORADZNF90SUMO1P3ANXA2CAPZA2SFRP4MAGEA6RNA18SN5
Genes (5): ANXA2 MAGEA6 ZNF90 SFRP4 CAPZA2
